Paper: PMC11833672
Source: Rummagene, which extracts columns of genes from supplementary tables. Genes are given as human symbols even where the study used another organism, and not in the table's order.

Column: CAC2-45-143-s001.docx-0-Antibody
Genes (6): PTPRC ITGAX CD4 CD8A ITGA2B SELP
